Paper: PMC9937013
Gene lists read by software from the paper's tables and supplementary files (Rummagene). Names were converted to human gene symbols, whatever the organism studied; row order is not kept.

Column: IRNF_45_2177082.nxml--Unnamed_0
Caption: Data were analyzed using by the 2−△△Ct method. The primer sequences are listed in **Table 1**  Primer informationIL-1βIL-18miR-30e-5pELAVL1PFKFB2MAT2BHIPK1BCL2L11GAPDHU6
Genes (7): HIPK1, PFKFB2, BCL2L11, MAT2B, IL18, GAPDH, ELAVL1
